Paper: PMC5901687
Gene lists read by software from the paper's tables and supplementary files (Rummagene). Names were converted to human gene symbols, whatever the organism studied; row order is not kept.

Column: v1.xml-Table_3-Unnamed_0
Genes (10): ABCC4, ABCG2, SLC22A1, SLC22A11, SLC22A6, SLC22A7, SLC22A8, SLC28A1, SLC28A3, SLC29A2
